Paper: PMC3431474
Gene lists read by software from the paper's tables and supplementary files (Rummagene). Names were converted to human gene symbols, whatever the organism studied; row order is not kept.

Column: 10646_2012_917_MOESM1_ESM.doc-3-Beaker
Caption: Supplementary material 1 (DOC 995 kb)
Genes (5): C5, C6, F11, PPT2, UBA7
